Gene lists read by software from the paper's tables and supplementary files (Rummagene). Names were converted to human gene symbols, whatever the organism studied; row order is not kept.

Genes (15): PCNA, SLC2A1, COL1A1, CCND1, HK2, CCN2, PDK1, HPRT1, TP53, ACTA2, PDK2, SLC2A10, HK1, CDKN2A, COL1A2
Column: FEB4-14-1441.nxml-Table_1-Gene_name

Paper: PMC11492325
